Gene lists read by software from the paper's tables and supplementary files (Rummagene). Names were converted to human gene symbols, whatever the organism studied; row order is not kept.

Genes (381): ULK3, RGL2, DEFB127, RSAD1, CBX7, LY6G5B, SH3BP5, ZNF217, PAPOLB, VASN, CSPG4, AXIN1, NCKAP5, GTPBP4, SCN1A, COL7A1, MMUT, EVPL, CPNE6, FERMT1, NPAP1, PRSS3, MLYCD, POFUT4, DENND1A, CNTNAP5, APC, P3H2, LPAR5, NINL, SEC24A, MAPK8IP3, ESS2, PHF20, PROM1, TRIP12, ERAL1, GPR162, GCC2, SLC16A3, CC2D1A, LETM1, GPRIN1, FYB1, HIF3A, PIF1, CAMSAP3, TTN, RC3H1, GAN, MIPEP, DECR2, CUX2, SHANK1, HECTD3, HIPK3, MYO9B, RNF157, MYNN, FARP2, PDZD11, LRRC43, UPK3B, NEBL, MTHFD1L, HIPK4, PTH2, ITGB1BP2, HMCN1, SCG2, DGKI, CRACDL, SESTD1, C2CD2L, BCL11B, EEIG1, ARHGEF2, ARMC5, GLI3, FHOD3, UBN2, CCDC120, SP5, GFPT1, LRRC1, HTR3E, JAKMIP1, SMPD4, PPWD1, PRKAG3, VPS35L, CLIP1, NUS1, MOAP1, BNIP5, FAM181A, HELZ2, ATF2, PIK3R2, FUCA1, TERT, PMM1, BTNL8, LRRC27, SETD5, CREB5, COL5A3, TMTC4, RIPOR2, ENTR1, GIN1, SLC9A2, SCARF2, GDF15, TRIO, IGF2BP3, WNK4, CACNA1C, RASGRF1, NFASC, GLI2, CDAN1, NFATC3, ZFYVE26, DNAH9, FGF21, GRIP2, HTRA2, ANKLE2, HCN4, ARFIP1, H6PD, GYG2, POM121, PARD3, SETBP1, AMTN, DCAF10, CEACAM1, SLC19A1, DDX20, GTPBP3, TMEM255A, SMTNL2, MAB21L2, MLPH, PCBP3, DNAH5, INTS1, RECQL4, BAHCC1, EXOC5, SNAPC4, SORBS1, INTS6L, SLC2A14, DUOX1, SH3RF1, CARD9, ACOX3, NSD1, IKBKG, MAP2K4, LRRC66, CNKSR1, FZD2, SLC45A1, SUGP1, RCAN1, ST3GAL6, LRWD1, COL25A1, PTCD1, SBNO1, PPP1R10, YRDC, SLITRK6, FAM180A, SAMD4B, SYDE1, SH3BP4, PKD1, MAPK8IP2, RHBDL3, SLC7A6, PDE4D, MYO18A, WASF3, APBB2, DLEC1, NR4A1, TSHZ3, WNK1, NAA25, TNF, HSPB7, FCRL2, RAPGEF1, KDM5A, KIF1B, LTBP4, GCFC2, PCSK7, ELK1, DCLRE1B, CCNO, RNF25, HSPBP1, DNAJC1, KIAA2013, PCDHGC5, FAM47C, AMER1, ERAP1, DCHS1, PRSS2, UMODL1, RUSC2, TM6SF2, PRSS50, RAMP2, RSBN1L, MMP17, RELN, CEACAM6, CIMAP1B, ATOH8, GAB3, PARP10, EHD4, PTK7, PALB2, CMA1, TAPBP, PHRF1, PTPN22, FAM120C, SACK1H, SPAG9, JAG1, SOWAHB, NCOR1, SACK1C, IRX3, MROH7, FOXC1, DNHD1, CLCN4, NUDT16L1, NR2F6, CCDC86, SUPT16H, AGAP4, RASAL3, GID4, JOSD1, KANK2, CAMTA2, MRPL1, RBL1, CRTAC1, LNPK, ANKRD11, GNL2, PCBP2, LAG3, GLIS3, PAWR, MAP2K7, PLEKHA6, MBTPS1, HNRNPK, RGS7BP, NIBAN1, LRP1B, MAP7D1, ZNF518A, NAV1, ARG2, TMEM201, RUSC1, AHNAK2, MIB2, ASNS, SPIN4, NRXN2, UBR5, TAF6, HEG1, SH2B1, PRPF8, ARG1, KCND3, PPP2R1A, BTNL9, PDE4B, PRRC2A, TANC1, CDC20B, NEIL1, SNTG2, PDCD2, ESPNL, CDX1, KLHDC7B, SFMBT2, FAAP100, MSS51, RAX2, SPAG5, COL18A1, ANKS1B, EDRF1, SPAG8, TMEM120A, FAM89B, CPSF2, BCLAF1, C12orf57, SYNPO, SIGLEC1, CTTNBP2, KIF1A, PPAN, PIEZO2, PDE1A, PPM1J, PPARGC1A, SYNE1, ANKH, TACC3, GTPBP8, ARFIP2, JUNB, AHCTF1, NBEA, SPINDOC, NDST2, FADS6, GLS, ARID3A, KIF13B, SBNO2, MAN2C1, OR2K2, TNFRSF8, CRMP1, SLC16A8, MAPK8IP1, BICDL2, ASPHD1, MAN1A2, MYO15B, SIK3, ZNF469, C9orf72, DUSP10, LGR4, NIF3L1, GRIK5, CHAC2, MUC16, SLCO5A1, PELI3, MAB21L1, DLG3, CPAP, IRGQ, ANKZF1, UBE4B, ZNF689, TESK1, TRPC4AP, EIF2AK3, SIGLEC10, DOP1B, QSER1, HR, SOS1, PMFBP1, COL1A2
Column: pcbi.1000908.s001.xls-Table_1-Unnamed_3
Caption: (Fig. 3A). Overall, 403 proteins contained predicted D-sites that surpassed our conservative threshold (see **Table S1**)  List of top D-finder predictions.(0.22 MB XLS)  Click here for additional data file

Genes (330): CCDC120, JAG1, RUSC2, ZNF217, COL18A1, ERAP1, NINL, MAPK8IP1, SCN1A, KIF1B, INTS6L, PCBP3, ARMC5, SIGLEC1, ESS2, MYO18A, TACC3, SACK1H, NFATC3, IKBKG, CMA1, PAWR, ZFYVE26, SBNO2, SYNE1, NUS1, ARG1, HR, MOAP1, GNL2, FHOD3, MAP2K7, NEIL1, LRRC43, PPARGC1A, CPSF2, ANKZF1, RASGRF1, FAAP100, LRRC1, PPWD1, NUDT16L1, DENND1A, MBTPS1, KIF13B, RSAD1, DOP1B, FADS6, KCND3, RECQL4, TRPC4AP, OR2K2, POFUT4, PHF20, SACK1C, SP5, TSHZ3, IGF2BP3, PDE1A, ITGB1BP2, LY6G5B, INTS1, HCN4, DCHS1, GPR162, CBX7, TNFRSF8, FAM120C, SETD5, ERAL1, ARHGEF2, POM121, AGAP4, BAHCC1, HECTD3, DGKI, GFPT1, MMP17, NCOR1, RGL2, GLIS3, PLEKHA6, MRPL1, TMEM255A, CLCN4, COL25A1, NDST2, MSS51, DNAH5, SH3BP5, SLCO5A1, PDCD2, SPAG8, SAMD4B, SCG2, HSPBP1, LPAR5, DCLRE1B, CAMSAP3, PPM1J, PDZD11, PPAN, PCBP2, NBEA, ATF2, GAN, CSPG4, CCNO, TAF6, MTHFD1L, PIEZO2, RASAL3, MYNN, GIN1, CTTNBP2, RAMP2, SPAG5, SBNO1, LGR4, EDRF1, KDM5A, BICDL2, UBR5, SCARF2, RHBDL3, SEC24A, SLC7A6, SLC45A1, IRX3, H6PD, MAPK8IP2, JOSD1, NCKAP5, LTBP4, FERMT1, PKD1, PCDHGC5, FGF21, SLC9A2, MIB2, HNRNPK, GCC2, ELK1, RNF25, LETM1, PROM1, ANKS1B, APC, SPIN4, PRSS50, GRIP2, COL1A2, FOXC1, PPP1R10, PTCD1, SNTG2, GRIK5, WNK1, MAP7D1, SLITRK6, ANKH, AMTN, MLYCD, CREB5, NRXN2, CPAP, PIK3R2, COL7A1, RIPOR2, LRWD1, SH3RF1, NIBAN1, SMTNL2, FCRL2, C9orf72, EIF2AK3, UPK3B, ESPNL, PALB2, PRRC2A, PPP2R1A, SLC16A3, RSBN1L, AXIN1, RNF157, ASPHD1, VPS35L, LNPK, RBL1, SFMBT2, CACNA1C, RAX2, NAV1, SH2B1, LAG3, TERT, UBN2, MAN1A2, CNKSR1, SOWAHB, P3H2, DECR2, GTPBP4, SYDE1, TRIP12, CHAC2, DUSP10, SIGLEC10, CEACAM1, FAM180A, HIF3A, QSER1, PCSK7, YRDC, NR2F6, SH3BP4, MLPH, PRPF8, GCFC2, DUOX1, KIAA2013, PTH2, HMCN1, DNAJC1, RC3H1, ARID3A, EXOC5, SESTD1, CRMP1, VASN, CRACDL, GAB3, ANKLE2, MAP2K4, C12orf57, GPRIN1, TMTC4, GDF15, CEACAM6, PARD3, MMUT, CUX2, EEIG1, HEG1, ARFIP1, NSD1, TAPBP, DLG3, BTNL9, PHRF1, RELN, PARP10, HTRA2, ACOX3, PMFBP1, C2CD2L, FYB1, GLS, GLI3, ULK3, SNAPC4, TM6SF2, RCAN1, CRTAC1, SYNPO, FARP2, DDX20, KIF1A, COL5A3, SOS1, UBE4B, WNK4, SUGP1, FUCA1, RGS7BP, PAPOLB, SPINDOC, JAKMIP1, CDX1, SLC2A14, AMER1, ZNF518A, HELZ2, FAM89B, LRP1B, MAB21L1, LRRC66, KANK2, GLI2, DCAF10, JUNB, ARG2, GTPBP8, PIF1, GTPBP3, ZNF689, CC2D1A, MAB21L2, NAA25, IRGQ, EVPL, MAPK8IP3, PTPN22, NEBL, CNTNAP5, CAMTA2, APBB2, ENTR1, TESK1, MAN2C1, TRIO, NIF3L1, PTK7, RUSC1, BNIP5, ARFIP2, DNAH9, TANC1, WASF3, AHCTF1, MIPEP, LRRC27, TNF, CCDC86, SLC16A8, MYO9B, HIPK3, CDAN1, SIK3, TTN
Column: pcbi.1000908.s001.xls-Table_2-Unnamed_1

Genes (78): BCL11B, PARD3, JUNB, NHSL3, MAP3K4, LGR4, IRGQ, AHCTF1, NR4A1, APC, TNFRSF10B, ZNF335, PELI3, TNFRSF1A, LETM1, GLI3, FARP2, CASP8, SPAG9, MAP2, SH3RF1, PIF1, DLEC1, RARA, AXIN1, ELK1, TPM3, MAPK8IP3, NEIL1, VASN, ELK4, NCOR1, BMF, TRAF3IP2, MYD88, CUX2, HNRNPK, RARG, PDE4B, MAPK8IP2, RUSC1, SH3BP5, ARRB2, TRIP12, NIBAN1, AHNAK2, IRS1, KANK2, CDAN1, MYO15B, WNK1, FAM180A, HIPK3, GLI1, DOP1B, ITCH, CNKSR1, PIK3R1, GLI2, MCL1, SNX5, PPM1J, LAG3, H6PD, TAGAP, PKD1, MYNN, PLEKHA6, RANBP2, MIB2, MAPK8IP1, ARHGAP5, ARG1, NFATC3, ECT2, SHANK1, PDE4D, PALLD
Column: pcbi.1000908.s001.xls-Table_3-Whisenant_et_al_2010_Supplementary_Table_3

Paper: PMC2928751
